Gene lists read by software from the paper's tables and supplementary files (Rummagene). Names were converted to human gene symbols, whatever the organism studied; row order is not kept.

Genes (13): GAPDH, CD86, TP53, IL1B, POU5F1, PDGFRA, TERT, NOS2, SERPINA3, TNF, CDKN2A, CDKN1A, MKI67
Column: 41467_2026_78662_MOESM1_ESM.pdf-3-Genes

Paper: PMC13771049
